Paper: PMC8881374
Source: Rummagene, which extracts columns of genes from supplementary tables. Genes are given as human symbols even where the study used another organism, and not in the table's order.

Column: main.nxml--Locus
Caption: (13q22.1 and 17q12), providing evidence that two transcription factor genes (KLF5 and HNF1B, respectively; **Table 3**)  Candidate endometrial cancer GWAS target genes prioritised with supporting evidenceGNL2CDC42YesBCL11AEEFSECLPCAT1NoHEY2MYCCDKN2AABOMIR1915HGWT1BHLHE41SH2B3TBX3KLF5AC021755.3CYP19A1EVI2AHNF1BCBX1
Genes (48): DBH, HOXB7, SKAP1, HOXB6, SSPN, HOXB2, HOXB3, GPR176, CEL, ADAMTSL2, BAHD1, MED22, EIF2AK4, FAM163B, SURF2, RXRA, SLC2A6, BMF, HOXB8, RAB11FIP4, BRD3OS, OBP2B, SRP14, SNX11, RAP1GAP, DNAJC1, SLC6A19, HOXB9, INAFM2, PLCB2, CACFD1, SLC6A18, KNSTRN, PAK6, ADAMTS13, MLLT10, ANKRD63, TERT, HOXB4, RPL7A, STKLD1, NKD2, SKIDA1, SURF4, PRR15L, SURF1, WNT4, CCDC9B

Column: main.nxml--Gene
Genes (19): CYP19A1, WT1, SH2B3, BHLHE41, CBX1, LPCAT1, EEFSEC, HEY2, TBX3, CDKN2A, GNL2, BCL11A, CDC42, KLF5, YES1, HNF1B, EVI2A, MYC, ABO
